Paper: PMC7782792
Source: Rummagene, which extracts columns of genes from supplementary tables. Genes are given as human symbols even where the study used another organism, and not in the table's order.

Column: 41467_2020_20322_MOESM4_ESM.xlsx-Fig_3a-Unnamed_0; 41467_2020_20322_MOESM4_ESM.xlsx-Fig_3b-Unnamed_0; 41467_2020_20322_MOESM4_ESM.xlsx-Fig_3d-Unnamed_0
Genes (7): MMP13, ICAM1, ITGA5, MMP9, CD14, ITGAM, ITGA1
